Paper: PMC8204050 (part 1 of 2)
Gene lists read by software from the paper's tables and supplementary files (Rummagene). Names were converted to human gene symbols, whatever the organism studied; row order is not kept.

Column: Table_5.csv--regionID
Caption: and that more DMRs were hypomethylated rather than hypermethylated ( Figures 5A, B and **Supplemental Table 5**)  Differential methylation from whole genome bisulfite sequencing. See attached Supplemental_Table_5_DEmiRs.csv file file  Click here for additional data file
Genes (1592): ABCA7, ABCB9, ABCC1, ABCC8, ABCD1, ABCG1, ABHD12, ABHD15, ABHD17A, ABR, ACACA, ACADM, ACAP1, ACBD3, ACBD4, ACKR3, ACOXL, ACP5, ACSF2, ACSF3, ACSL1, ACSL4, ACTMAP, ACTN1, ACYP1, ACYP2, ADAMTS1, ADAMTSL3, ADAP1, ADARB2, ADCY3, ADCY7, ADD3, ADGRA2, ADGRB1, ADGRD1, ADGRE3, ADGRE5, AGAP1, AGAP2, AGAP3, AGBL4, AGO2, AGO3, AGO4, AGPAT3, AGPAT5, AHCYL2, AHDC1, AKAP13, AKT3, ALAS1, ALDH3B1, ALG12, ALOX12, ALOX5, ALPG, ALPP, AMMECR1, AMPD3, AMZ1, ANAPC1, ANAPC2, ANK1, ANKFY1, ANKRD11, ANKRD13A, ANKRD29, ANO8, ANTXR2, ANXA2, AP3S2, AP4B1, AP5B1, APBA2, APEX1, APH1B, APLP2, APMAP, APOBEC3H, APP, APPL2, APRT, ARAF, ARAP1, ARFGAP1, ARHGAP10, ARHGAP23, ARHGAP25, ARHGAP27, ARHGAP35, ARHGAP36, ARHGAP4, ARHGAP45, ARHGEF10L, ARHGEF2, ARHGEF7, ARID3A, ARL8B, ARMC9, ARPC1B, ARPC2, ARPIN-AP3S2, ARRB2, ARRDC1, ARRDC2, ARRDC4, ASAP1, ASAP2, ASCC1, ASPH, ASRGL1, ATL3, ATN1, ATOX1, ATP10A, ATP11A, ATP11C, ATP13A1, ATP2A3, ATP6V0E1, ATP7A, ATR, ATXN1, ATXN7, ATXN7L1, AUTS2, B3GNT2, B3GNT5, B4GALT1, B4GALT2, BAIAP2, BANK1, BANP, BAZ2B, BBX, BCAP31, BCAR3, BCL11A, BCL11B, BCL2, BCL2A1, BCL2L1, BCL2L13, BCL6B, BCO1, BCOR, BCORL1, BEGAIN, BEND5, BFSP1, BICD1, BICRAL, BIN1, BLCAP, BLM, BMERB1, BMP7, BNIP3L, BORCS5, BRCA2, BSG, BTBD7, BTG2, C15orf40, C19orf38, C1S, C2CD3, C2orf15, C7orf57, CAB39L, CABLES1, CACNA1D, CACNA2D2, CACNB1, CALD1, CALR, CAMK1D, CAMK2G, CAMKK2, CAMTA1, CAPG, CAPN10, CAPZB, CARD8, CARMIL2, CASKIN1, CASP8, CASTOR2, CASZ1, CATIP, CBFA2T3, CCDC102A, CCDC106, CCDC12, CCDC120, CCDC146, CCDC200, CCDC33, CCDC88C, CCDC93, CCDC9B, CCND2, CCND3, CCNY, CCR3, CCRL2, CD226, CD274, CD276, CD6, CD68, CD8A, CDC20B, CDC42SE1, CDC42SE2, CDH13, CDH20, CDH23, CDHR3, CDHR5, CDK14, CDK17, CDK2AP1, CDKN2A, CDPF1, CEBPB, CELF1, CELF2, CELSR1, CEMIP2, CEP295NL, CERS3, CES1, CFAP44, CFAP46, CFAP61, CFAP97D2, CFD, CHAD, CHAF1A, CHD5, CHD9, CHST11, CHST12, CHSY1, CHURC1-FNTB, CIAO3, CIITA, CILK1, CILP2, CIMAP1B, CIROZ, CIZ1, CKAP4, CLCN6, CLCN7, CLDN15, CLMB, CLMN, CLN6, CLOCK, CLPB, CLYBL, CMIP, CMTM6, CMTM7, CNDP2, CNGB1, CNIH4, CNN2, CNR2, CNTN5, COBL, COG4, COL15A1, COL7A1, COL8A2, COLGALT1, COMMD10, CORO1B, CORO1C, CORO2B, COX19, COXFA4L2, CPA6, CPQ, CRAMP1, CREB1, CREB3L4, CREM, CRLF3, CROCC, CRTAC1, CSF2RA, CSGALNACT1, CSMD3, CSNK1G2, CSPG4, CSRP2, CTC1, CTIF, CTNNA3, CTNNBL1, CTSB, CTSD, CTSH, CTSZ, CTTN, CUX1, CUX2, CXXC5, CYB5D2, CYB5R3, CYB5R4, CYFIP1, CYP4F8, CYRIA, CYTH3, D2HGDH, DAB2IP, DAGLA, DAGLB, DAP, DAPK1, DAPK2, DBNDD2, DCAF5, DCBLD1, DCLRE1B, DCPS, DDIT4, DDO, DDX39A, DDX43, DDX6, DDX60L, DENND10, DENND3, DENND5A, DEPDC5, DGKQ, DGKZ, DHX34, DIP2A, DIP2C, DLGAP1, DLGAP2, DLL1, DLST, DMPK, DMXL2, DNAH12, DNAH17, DNAJB6, DNAJC15, DNAJC5, DNAJC7, DNASE1, DNHD1, DNM1, DNM2, DNMT1, DNMT3A, DOHH, DOK2, DOK3, DOT1L, DPP9, DPYD, DPYS, DPYSL2, DRAM1, DRC8, DSCAML1, DSTN, DTNBP1, DTX1, DUS1L, DUSP2, DUSP22, ECE1, EDDM13, EDEM1, EEPD1, EFCAB13, EFHC1, EFNA1, EFNB1, EGFL7, EGR3, EHD1, EHMT1, EIF2AK4, EIF3M, EIF4G3, ELF4, ELFN2, ELL, ELL3, ELMO1, ELMO3, ELOVL2, ELOVL5, EMILIN2, ENG, ENOX1, EOLA2, EP400, EPC2, EPHB1, EPN2, EPS15L1, EPS8L2, ERC1, ERCC1, ERGIC1, ERICH1, ERRFI1, ESPN, ESYT1, ETS1, ETV5, ETV6, EVA1B, EVI5L, EXOC2, F11R, F2RL1, FAAP20, FADS1, FADS2, FAM107B, FAM110A, FAM110C, FAM120A, FAM168A, FAM171A2, FAM193A, FAM199X, FAM20C, FAM217B, FAM234A, FAM3A, FAM50B, FAM53B, FANCA, FANCC, FARS2, FBLN1, FBRSL1, FBXL16, FBXL18, FBXL20, FBXO41, FBXO9, FCHSD2, FCMR, FCN1, FEZF1, FFAR2, FGD4, FGF8, FGGY, FGR, FKBP15, FLNB, FLT1, FMR1, FNBP1, FNDC3B, FNIP2, FNTB, FOCAD, FOSB, FOSL2, FOXK1, FOXK2, FOXN3, FOXO3, FOXO3B, FPGS, FPR1, FPR3, FRMD4A, FRMD4B, FRRS1, FRY, FSTL3, FTO, FUT4, FXYD2, FXYD6-FXYD2, FYB1, G3BP1, G6PD, GAB2, GAK, GAL3ST2, GALNT15, GALNT2, GALNT6, GALNT8, GAS7, GATA5, GATAD2B, GCA, GCDH, GCSAML, GDE1, GDF7, GEMIN4, GFRA1, GGN, GGPS1, GIPR, GLOD4, GM2A, GMEB2, GMFG, GMIP, GNA12, GNA15, GNAI2, GNAL, GNAQ, GNAS, GNB1L, GNG7, GPC4, GPM6B, GPR157, GPR160, GPR35, GPR50, GRAMD4, GRAP2, GRB10, GRIA2, GRIN1, GRK2, GRK6, GRXCR2, GSAP, GSE1, GSN, GXYLT2, GYG1, GZMM, H2AC16, H2AJ, H2BC15, H4C16, HAAO, HADHA, HADHB, HAPSTR1, HAUS6, HCAR2, HCFC1, HCK, HCN2, HDAC4, HDAC9, HDHD5, HECA, HELZ2, HEMK1, HERC2, HERC3, HEXD, HGSNAT, HHAT, HIC1, HIP1, HIPK2, HIVEP3, HLA-A, HLA-DPA1, HLA-DPB1, HLX, HM13, HMBOX1, HMG20B, HMGB3, HNRNPC, HNRNPDL, HNRNPF, HOMER1, HOOK2, HOOK3, HORMAD2, HOXA3, HOXA4, HOXB7, HPCAL1, HRH2, HS6ST2, HSH2D, HSP90AA1, HSPA12B, HSPA1A, HSPA6, HSPB9, HTRA4, HUS1, IBA57, IFFO2, IFI6, IFITM10, IFNGR2, IFNL3, IFNL4, IFT140, IFT54, IGF2R, IGHMBP2, IGSF6, IKBKG, IKZF1, IKZF3, IL10, IL13, IL17D, IL17RA, IL21R, IL23A, IL2RB, IL32, IL34, IL4I1, IL6R, ILF3, IMP3, INA, INF2, INKA1, INPP5A, INPP5D, INSR, INTS3, INTS9, IQCE, IQGAP2, IQSEC2, IRAK1, IRF7, IRX2, ISL1, ITGA2B, ITGA5, ITGAE, ITGAL, ITGAX, ITGB2, ITGB3, ITPK1, ITPR2, ITPRIP, JADE2, JADE3, JAK2, JARID2, JAZF1, JCAD, KANSL1L, KASH5, KAT2A, KAT8, KAZALD1, KAZN, KBTBD11, KCNA3, KCNA6, KCNAB2, KCNAB3, KCNC4, KCND2, KCNE1, KCNG2, KCNIP1, KCNK7, KCNN4, KCNQ1, KCTD11, KCTD12, KCTD15, KDM2B, KDM4B, KDM6A, KIAA0232, KIAA0930, KIAA1614, KIAA1671, KIF13A, KIF13B, KIF17, KIF7, KIRREL3, KLC1, KLF13, KLF16, KLF2, KLHL13, KLHL15, KLHL2, KLHL26, KLHL34, KLHL8, KLRG1, KPNA6, KPNB1, KSR1, L3MBTL4, LAG3, LAIR1, LASP1, LAT2, LCK, LCN6, LDB2, LDLRAD4, LEFTY2, LGALS2, LGMN, LHFPL2, LHX2, LILRB4, LIMCH1, LIME1, LINGO3, LIPA, LIPC, LITAF, LMTK1, LMTK3, LOC102724023, LOC124902392, LOC400499, LONRF3, LOXL1, LPCAT1, LPGAT1, LPIN2, LPP, LRCH1, LRG1, LRRC8B, LRRC8D, LRRFIP1, LSM4, LSP1, LTA4H, LTC4S, LUZP1, LYRM9, MACROD1, MACROH2A1, MAD1L1, MAEA, MAFG, MAFK, MAGI1, MAGIX, MALRD1, MAML1, MAML2, MAML3, MAMLD1, MAN1A1, MAN1B1, MAN1C1, MAN2A2, MAN2B1, MANBAL, MAP2K1, MAP3K5, MAP3K6, MAP3K7CL, MAPK1, MAPK13, MARCHF1, MARCHF2, MARCHF3, MARCHF8, MARF1, MARK4, MARVELD2, MAST3, MATK, MATN1, MATR3, MAX, MAZ, MBNL3, MBP, MCF2L2, MCMBP, MECP2, MED15, MED27, MELTF, MEST, METTL16, METTL22, METTL9, MFGE8, MFSD12, MFSD2A, MGA, MGAT5, MGRN1, MGST2, MICAL2, MID2, MIDEAS, MINDY1, MLLT1, MLLT11, MMP14, MMP21, MNDA, MNMIP1, MOB3A, MPDU1, MPL, MPO, MPPE1, MPRIP, MPZL1, MRM3, MRPL28, MRPL33, MSI2, MSN, MT1E, MTCL3, MTLN, MTM1, MTMR1, MTNR1A, MUC4, MYCBP2, MYH7B, MYL6, MYL6B, MYLK, MYLK4, MYO1C, MYO1E, MYO7A, MYO9B, MYOF, MYOM2, MYT1, MZB1, NAA10, NAA38, NADK, NALF2, NAP1L5, NAPSA, NCAM1, NCEH1, NCF2, NCLN, NCOA4, NCOR2, NDN, NDRG1, NDUFA13, NDUFS8, NECAB3, NECTIN4, NEK6, NEO1, NEURL1B, NFAM1, NFATC1, NFATC2, NFIC, NFIX, NGRN, NHSL2, NIBAN2, NINJ2, NKIRAS2, NKRF, NLRC5, NLRP2, NLRP3, NLRP7, NMRAL1, NMT2, NNAT, NOL4L, NOP14, NOTCH1, NOXO1, NPAS3, NPIPB11, NPLOC4, NPM2, NQO2, NR1D1, NR1H2, NR4A3, NRIP1, NRK, NSMCE1, NSMF, NSUN7, NTNG2, NUDT10, NUDT12, NUDT2, NUP153, NUP214, NUP62, NUP62CL, OAS1, OGT, OOEP, OSBPL5, OSGEP, OTUB1, OTUD5, OTULINL, P2RX1, P2RX7, P2RY2, P2RY8, PABPC1L2B, PACSIN2, PAG1, PALD1, PALLD, PALM, PALM2AKAP2, PARP10, PARP11, PARVB, PAX8, PBX3, PBX4, PCBP3, PCCA, PCDH19, PCDH8, PCED1B, PCNX2, PCSK1N, PCYT1A, PDAP1, PDCD6, PDE1B, PDE1C, PDE4B, PDE9A, PDGFRB, PDK3, PDLIM2, PDLIM5, PDP1, PDPR, PDXK, PECAM1, PEG10, PEG3, PENK, PEPD, PEX13, PEX26, PFAS, PFKFB3, PFKFB4, PFKP, PGD, PGK1, PGM5, PGPEP1, PHACTR2, PHLDA1, PIEZO1, PIK3AP1, PIK3CD, PIK3IP1, PIK3R2, PIK3R4, PIK3R5, PIK3R6, PILRA, PIM2, PIP5K1B, PIP5KL1, PITPNC1, PITPNM2, PIWIL4, PKD1, PKD1L1, PKDREJ, PKM, PLAGL1, PLCB2, PLCD3, PLCH2, PLCL2, PLCXD1, PLD3, PLD6, PLEC, PLEKHB2, PLEKHM2, PLK5, PLP2, PLPP7, PLXNB2, PLXNC1, PLXND1, PNKD, PNOC, PNPLA1, PNPLA6, POFUT1, POGK, POLD1, POM121C, POMC, POR, POU2F2, POU3F3, POU5F1, PPARD, PPARGC1B, PPCDC, PPEF1, PPFIA1, PPFIBP1, PPM1F, PPM1H, PPP1CA, PPP2R5C, PPP6R2, PPT1, PRAM1, PRDM10, PRDM15, PRDM8, PREX1, PRICKLE3, PRKACA, PRKAG2, PRKAR1B, PRKCA, PRKCB, PRKCE, PRKCH, PRKCZ, PRKN, PRKRIP1, PRKX, PRPF6, PRR14, PRR33, PRRT3, PRRX2, PRSS21, PRTFDC1, PRTN3, PSAP, PSAT1, PSD4, PSMA6, PSMB9, PSTPIP1, PSTPIP2, PTAFR, PTCH1, PTGES3, PTGFRN, PTGR3, PTH1R, PTK2B, PTPN12, PTPN6, PTPRCAP, PTPRD, PTPRE, PTPRJ, PTPRN2, PURA, PWWP2B, QRFP, RAB11FIP1, RAB1A, RAB35, RAB37, RAB7A, RABGGTB, RABL6, RAC1, RAC2, RAD51AP1, RAD51B, RAD9A, RADIL, RAI1, RALGDS, RAPGEF1, RARA, RARG, RASA3, RASAL1, RASGRF1, RB1, RBKS, RBM23, RBM46, RBM47, RCC2, RCCD1, RCSD1, RD3, RERE, RFX1, RFX2, RFX8, RGL1, RGPD2, RGPD8, RGS3, RHBDF2, RHOA, RHOD, RHOT1, RIN2, RIN3, RMDN3, RMI2, RNF128, RNF135, RNF19A, RNF19B, RNF213, RNF34, RNH1, RORA, RPH3AL, RPL13, RPL23A, RPL26L1, RPRD2, RPS6KA1, RPS6KA2, RPS6KA3, RPS9, RRBP1, RREB1, RRP1, RRP12, RTEL1, RUNX1, RUSC1, RUVBL1, RXRA, RYR1, SACK1G, SAFB, SAMTOR, SART3, SAT1, SBNO2, SCARB1, SCARF1, SCRN1, SDC4, SDCBP2, SDCCAG8, SDF4, SEC23B, SEC31B, SECTM1, SEL1L3, SEMA4B, SEMA6B, SEPTIN11, SEPTIN9, SERF2, SERINC5, SERPINB6, SERPINF1, SERTAD2, SETD2, SETDB1, SF3B3, SFI1, SFMBT2, SFXN5, SGCE, SGK1, SGK3, SGMS1, SH2D1A, SH2D3C, SH3BP2, SH3BP4, SH3KBP1, SH3PXD2A, SH3RF2, SH3TC1, SHANK1, SHANK2, SHB, SHC2, SHKBP1, SIL1, SIPA1, SIPA1L1, SIRT7, SIT1, SKI, SLA, SLC11A2, SLC12A3, SLC12A7, SLC12A8, SLC12A9, SLC16A10, SLC16A2, SLC16A3, SLC17A3, SLC22A15, SLC22A23, SLC23A2, SLC24A4, SLC25A25, SLC25A30, SLC25A51, SLC26A1, SLC29A3, SLC2A4RG, SLC35D4, SLC35E2B, SLC38A10, SLC39A1, SLC39A4, SLC43A1, SLC43A2, SLC45A4, SLC47A1, SLC49A3, SLC4A7, SLC5A10, SLC6A6, SLC8B1, SLC9A3, SLC9A8, SLC9A9, SLFN12L, SLFN13, SLITRK4, SLX4, SMAD3, SMAD7, SMAP2, SMG1, SMG6, SMG7, SMG9, SMIM38, SMPDL3B, SMURF1, SNRPA, SNRPN, SNUPN, SNURF, SNX30, SNX33, SNX8, SOD1, SORBS3, SOWAHD, SOX15, SPAG1, SPAG9, SPART, SPATA3, SPATC1, SPECC1, SPEN, SPI1, SPIDR, SPINT1, SPNS2, SPPL2B, SPPL3, SPRED3, SPSB1, SPTBN5, SRC, SRCAP, SRD5A1, SRGAP2B, SRP68, SRSF3, SSBP3, SSH1, SSH3, ST3GAL1, ST3GAL2, STAC3, STAG1, STAG2, STARD10, STAT1, STIM1, STK11, STK17A, STK17B, STK26, STK4, STK40, STPG4, STRA6, STRN4, STT3A, STT3B, STX2, STYK1, SUFU, SULF2, SUSD1, SUSD3, SUSD6, SV2C, SVOPL, SWT1, SYCE2, SYN2, SYNCRIP, SYNGAP1, SYNGR2, SYNJ2, SYNRG, SYP, SYS1, SYTL1, SYTL3, TAB2, TAF4, TAMALIN, TANC1, TAP1, TAPT1, TASOR2, TBC1D1, TBC1D10C, TBC1D14, TBC1D16, TBC1D22A, TBC1D25, TBC1D31, TBC1D8, TBCD, TBL3, TBX21, TBXAS1, TCF12, TCF3, TECR, TENM4, TET3, TFCP2L1, TFRC, TG, TGFB1I1, TGFBI, TGFBR3, TGIF1, THEMIS2, THOP1, TIAM1, TICAM2, TIFA, TIMP2, TIRAP, TKFC, TKT, TLK2, TLR5, TM4SF20, TMBIM1, TMC6, TMC8, TMED7-TICAM2, TMEM121B, TMEM131L, TMEM165, TMEM184B, TMEM185A, TMEM187, TMEM204, TMEM242, TMEM266, TMEM268, TMEM33, TMEM47, TMIGD3, TMSB15B, TNFAIP2, TNFRSF10B, TNFRSF1B, TNFRSF25, TNFRSF9, TNFSF13B, TNIP3, TNK2, TNNT3, TNS1, TNS3, TOM1, TOP1MT, TOR4A, TP53I11, TP53TG5, TP73, TPCN1, TPCN2, TPD52, TPD52L2, TPRA1, TPST2, TPTEP2-CSNK1E, TRABD2A, TRAF2, TRAF3IP2, TRAK1, TRAP1, TRAPPC12, TRAPPC2, TRAPPC9, TRERF1, TRIM14, TRIM36, TRIM39, TRIM39-RPP21, TRIM47, TRIM6, TRIM6-TRIM34, TRIM69, TRIM72, TRIO, TRIP10, TRIP12, TRIP6, TRMO, TRPC3, TRPM2, TRPM3, TRPM7, TRRAP, TSGA10, TSPAN14, TSPAN16, TSPAN33, TSPO, TSPOAP1, TSSK6, TTC7A, TTLL11, TTLL13, TTLL4, TTLL8, TTYH2, TTYH3, TUBA1C, TUBA8, TUBGCP2, TWF2, TYK2, TYROBP, TYW1B, UBA2, UBALD2, UBAP1, UBASH3A, UBASH3B, UBE2K, UBE2L6, UBP1, UBR4, UCN2, UHRF1, UNC79, UPF3A, UPP1, USP10, USP3, USP35, USP8, UTP6, UXT, VAMP5, VAV1, VAV2, VOPP1, VPS13D, VPS53, VRK2, VSIG2, VWA1, VWA8, WASF2, WDFY1, WDFY4, WDR27, WDR33, WDR45, WDR45B, WDR7, WDR81, WIPF1, WIPF2, WIPI2, WNK1, WNT10A, WNT3, WWC3, XG, XKR6, XYLT1, YEATS2, YJEFN3, ZACN, ZAR1L, ZBED3, ZBTB1, ZBTB25, ZBTB33, ZBTB38, ZBTB4, ZBTB7A, ZC2HC1C, ZC3H10, ZC3H12D, ZC4H2, ZCCHC14, ZDHHC14, ZDHHC19, ZDHHC2, ZDHHC7, ZDHHC9, ZEB2, ZFP36L1, ZFPM1, ZFYVE28, ZIC3, ZIM2, ZKSCAN3, ZMAT1, ZMIZ1, ZMYM3, ZMYND15, ZMYND8, ZNF215, ZNF217, ZNF324, ZNF331, ZNF354A, ZNF385A, ZNF41, ZNF428, ZNF449, ZNF516, ZNF577, ZNF578, ZNF627, ZNF689, ZNF710, ZNF75D, ZNF778, ZNF787, ZNF888, ZNFX1, ZNRF3, ZPBP2, ZSCAN12, ZSCAN31, ZSCAN5A, ZSWIM5, ZSWIM9, ZZEF1

Column: Table_5.csv--Gene_name
Genes (1593): ABCA7, ABCB9, ABCC1, ABCC8, ABCD1, ABCG1, ABHD12, ABHD15, ABHD17A, ABR, ACACA, ACADM, ACAP1, ACBD3, ACBD4, ACKR3, ACOXL, ACP5, ACSF2, ACSF3, ACSL1, ACSL4, ACTL10, ACTMAP, ACTN1, ACYP1, ACYP2, ADAMTS1, ADAMTSL3, ADAP1, ADARB2, ADCY3, ADCY7, ADD3, ADGRA2, ADGRB1, ADGRD1, ADGRE3, ADGRE5, AGAP1, AGAP2, AGAP3, AGBL4, AGO2, AGO3, AGO4, AGPAT3, AGPAT5, AHCYL2, AHDC1, AKAP13, AKT3, ALAS1, ALDH3B1, ALG12, ALOX12, ALOX5, ALPG, ALPP, AMMECR1, AMPD3, AMZ1, ANAPC1, ANAPC2, ANK1, ANKFY1, ANKRD11, ANKRD13A, ANKRD29, ANO8, ANTXR2, ANXA2, AP3S2, AP4B1, AP5B1, APBA2, APEX1, APH1B, APLP2, APMAP, APOBEC3H, APP, APPL2, APRT, ARAF, ARAP1, ARFGAP1, ARHGAP10, ARHGAP23, ARHGAP25, ARHGAP27, ARHGAP35, ARHGAP36, ARHGAP4, ARHGAP45, ARHGEF10L, ARHGEF2, ARHGEF7, ARID3A, ARL8B, ARMC9, ARPC1B, ARPC2, ARPIN-AP3S2, ARRB2, ARRDC1, ARRDC2, ARRDC4, ASAP1, ASAP2, ASCC1, ASPH, ASRGL1, ATL3, ATN1, ATOX1, ATP10A, ATP11A, ATP11C, ATP13A1, ATP2A3, ATP6V0E1, ATP7A, ATR, ATXN1, ATXN7, ATXN7L1, AUTS2, B3GNT2, B3GNT5, B4GALT1, B4GALT2, BAIAP2, BANK1, BANP, BAZ2B, BBX, BCAP31, BCAR3, BCL11A, BCL11B, BCL2, BCL2A1, BCL2L1, BCL2L13, BCL6B, BCO1, BCOR, BCORL1, BEGAIN, BEND5, BFSP1, BICD1, BICRAL, BIN1, BLCAP, BLM, BMERB1, BMP7, BNIP3L, BORCS5, BRCA2, BSG, BTBD7, BTG2, C15orf40, C19orf38, C1S, C2CD3, C2orf15, C7orf57, CAB39L, CABLES1, CACNA1D, CACNA2D2, CACNB1, CALD1, CALR, CAMK1D, CAMK2G, CAMKK2, CAMTA1, CAPG, CAPN10, CAPZB, CARD8, CARMIL2, CASKIN1, CASP8, CASTOR2, CASZ1, CATIP, CBFA2T3, CCDC102A, CCDC106, CCDC12, CCDC120, CCDC146, CCDC200, CCDC33, CCDC88C, CCDC93, CCDC9B, CCND2, CCND3, CCNY, CCR3, CCRL2, CD226, CD274, CD276, CD6, CD68, CD8A, CDC20B, CDC42SE1, CDC42SE2, CDH13, CDH20, CDH23, CDHR3, CDHR5, CDK14, CDK17, CDK2AP1, CDKN2A, CDPF1, CEBPB, CELF1, CELF2, CELSR1, CEMIP2, CEP295NL, CERS3, CES1, CFAP44, CFAP46, CFAP61, CFAP97D2, CFD, CHAD, CHAF1A, CHD5, CHD9, CHN2, CHST11, CHST12, CHSY1, CHURC1-FNTB, CIAO3, CIITA, CILK1, CILP2, CIMAP1B, CIROZ, CIZ1, CKAP4, CLCN6, CLCN7, CLDN15, CLMB, CLMN, CLN6, CLOCK, CLPB, CLYBL, CMIP, CMTM6, CMTM7, CNDP2, CNGB1, CNIH4, CNN2, CNR2, CNTN5, COBL, COG4, COL15A1, COL7A1, COL8A2, COLGALT1, COMMD10, CORO1B, CORO1C, CORO2B, COX19, COXFA4L2, CPA6, CPQ, CRAMP1, CREB1, CREB3L4, CREM, CRLF3, CROCC, CRTAC1, CSF2RA, CSGALNACT1, CSMD3, CSNK1G2, CSPG4, CSRP2, CTC1, CTIF, CTNNA3, CTNNBL1, CTSB, CTSD, CTSH, CTSZ, CTTN, CUX1, CUX2, CXXC5, CYB5D2, CYB5R3, CYB5R4, CYFIP1, CYP4F8, CYRIA, CYTH3, D2HGDH, DAB2IP, DAGLA, DAGLB, DAP, DAPK1, DAPK2, DBNDD2, DCAF5, DCBLD1, DCLRE1B, DCPS, DDIT4, DDO, DDX39A, DDX43, DDX6, DDX60L, DENND10, DENND3, DENND5A, DEPDC5, DGKQ, DGKZ, DHX34, DIP2A, DIP2C, DLGAP1, DLGAP2, DLL1, DLST, DMPK, DMXL2, DNAH12, DNAH17, DNAJB6, DNAJC15, DNAJC5, DNAJC7, DNASE1, DNHD1, DNM1, DNM2, DNMT1, DNMT3A, DOHH, DOK2, DOK3, DOT1L, DPP9, DPYD, DPYS, DPYSL2, DRAM1, DRC8, DSCAML1, DSTN, DTNBP1, DTX1, DUS1L, DUSP2, DUSP22, ECE1, EDDM13, EDEM1, EEPD1, EFCAB13, EFHC1, EFNA1, EFNB1, EGFL7, EGR3, EHD1, EHMT1, EIF2AK4, EIF3M, EIF4G3, ELF4, ELFN2, ELL, ELL3, ELMO1, ELMO3, ELOVL2, ELOVL5, EMILIN2, ENG, ENOX1, EOLA2, EP400, EPC2, EPHB1, EPN2, EPS15L1, EPS8L2, ERC1, ERCC1, ERGIC1, ERICH1, ERRFI1, ESPN, ESYT1, ETS1, ETV5, ETV6, EVA1B, EVI5L, EXOC2, F11R, F2RL1, FAAP20, FADS1, FADS2, FAM107B, FAM110A, FAM110C, FAM120A, FAM168A, FAM171A2, FAM193A, FAM199X, FAM20C, FAM217B, FAM234A, FAM3A, FAM50B, FAM53B, FANCA, FANCC, FARS2, FBLN1, FBRSL1, FBXL16, FBXL18, FBXL20, FBXO41, FBXO9, FCHSD2, FCMR, FCN1, FEZF1, FFAR2, FGD4, FGF8, FGGY, FGR, FKBP15, FLNB, FLT1, FMR1, FNBP1, FNDC3B, FNIP2, FNTB, FOCAD, FOSB, FOSL2, FOXK1, FOXK2, FOXN3, FOXO3, FOXO3B, FPGS, FPR1, FPR3, FRMD4A, FRMD4B, FRRS1, FRY, FSTL3, FTO, FUT4, FXYD2, FXYD6-FXYD2, FYB1, G3BP1, G6PD, GAB2, GAK, GAL3ST2, GALNT15, GALNT2, GALNT6, GALNT8, GAS7, GATA5, GATAD2B, GCA, GCDH, GCSAML, GDE1, GDF7, GEMIN4, GFRA1, GGN, GGPS1, GIPR, GLOD4, GM2A, GMEB2, GMFG, GMIP, GNA12, GNA15, GNAI2, GNAL, GNAQ, GNAS, GNB1L, GNG7, GPC4, GPM6B, GPR157, GPR160, GPR35, GPR50, GRAMD4, GRAP2, GRB10, GRIA2, GRIN1, GRK2, GRK6, GRXCR2, GSAP, GSE1, GSN, GXYLT2, GYG1, GZMM, H2AC16, H2AJ, H2BC15, HAAO, HADHA, HADHB, HAPSTR1, HAUS6, HCAR2, HCFC1, HCK, HCN2, HDAC4, HDAC9, HDHD5, HECA, HELZ2, HEMK1, HERC2, HERC3, HEXD, HGSNAT, HHAT, HIC1, HIP1, HIPK2, HIVEP3, HLA-A, HLA-DPA1, HLA-DPB1, HLX, HM13, HMBOX1, HMG20B, HMGB3, HNRNPC, HNRNPDL, HNRNPF, HOMER1, HOOK2, HOOK3, HORMAD2, HOXA3, HOXA4, HOXB7, HPCAL1, HRH2, HS6ST2, HSH2D, HSP90AA1, HSPA12B, HSPA1A, HSPA6, HSPB9, HTRA4, HUS1, IBA57, IFFO2, IFI6, IFITM10, IFNGR2, IFNL3, IFNL4, IFT140, IFT54, IGF2R, IGHMBP2, IGSF6, IKBKG, IKZF1, IKZF3, IL10, IL13, IL17D, IL17RA, IL21R, IL23A, IL2RB, IL32, IL34, IL4I1, IL6R, ILF3, IMP3, INA, INF2, INKA1, INPP5A, INPP5D, INSR, INTS3, INTS9, IQCE, IQGAP2, IQSEC2, IRAK1, IRF7, IRX2, ISL1, ITGA2B, ITGA5, ITGAE, ITGAL, ITGAX, ITGB2, ITGB3, ITPK1, ITPR2, ITPRIP, JADE2, JADE3, JAK2, JARID2, JAZF1, JCAD, KANSL1L, KASH5, KAT2A, KAT8, KAZALD1, KAZN, KBTBD11, KCNA3, KCNA6, KCNAB2, KCNAB3, KCNC4, KCND2, KCNE1, KCNG2, KCNIP1, KCNK7, KCNN4, KCNQ1, KCTD11, KCTD12, KCTD15, KDM2B, KDM4B, KDM6A, KIAA0232, KIAA0930, KIAA1614, KIAA1671, KIF13A, KIF13B, KIF17, KIF7, KIRREL3, KLC1, KLF13, KLF16, KLF2, KLHL13, KLHL15, KLHL2, KLHL23, KLHL26, KLHL34, KLHL8, KLRG1, KPNA6, KPNB1, KSR1, L3MBTL4, LAG3, LAIR1, LASP1, LAT2, LCK, LCN6, LDB2, LDLRAD4, LEFTY2, LGALS2, LGMN, LHFPL2, LHX2, LILRB4, LIMCH1, LIME1, LINGO3, LIPA, LIPC, LITAF, LMTK1, LMTK3, LOC102724023, LONRF3, LOXL1, LPCAT1, LPGAT1, LPIN2, LPP, LRCH1, LRG1, LRRC8B, LRRC8D, LRRFIP1, LSP1, LTA4H, LTC4S, LUZP1, LYRM9, MACROD1, MACROH2A1, MAD1L1, MAEA, MAFG, MAFK, MAGI1, MAGIX, MALRD1, MAML1, MAML2, MAML3, MAMLD1, MAN1A1, MAN1B1, MAN1C1, MAN2A2, MAN2B1, MANBAL, MAP2K1, MAP3K5, MAP3K6, MAP3K7CL, MAPK1, MAPK13, MARCHF1, MARCHF2, MARCHF3, MARCHF8, MARF1, MARK4, MARVELD2, MAST3, MATK, MATN1, MATR3, MAX, MAZ, MBNL3, MBP, MCF2L2, MCMBP, MECP2, MED15, MED27, MELTF, MEST, METTL16, METTL22, METTL9, MFGE8, MFSD12, MFSD2A, MGA, MGAT5, MGRN1, MGST2, MICAL2, MICOS10-NBL1, MID2, MIDEAS, MINDY1, MLLT1, MLLT11, MMP14, MMP21, MNDA, MNMIP1, MOB3A, MPDU1, MPL, MPO, MPPE1, MPRIP, MPZL1, MRM3, MRPL28, MRPL33, MSI2, MSN, MT1E, MTCL3, MTLN, MTM1, MTMR1, MTNR1A, MUC4, MYCBP2, MYH7B, MYL6, MYL6B, MYLK, MYLK4, MYO1C, MYO1E, MYO7A, MYO9B, MYOF, MYOM2, MYT1, MZB1, NAA10, NAA38, NADK, NALF2, NAP1L5, NAPSA, NBL1, NCAM1, NCEH1, NCF2, NCLN, NCOA4, NCOR2, NDN, NDRG1, NDUFA13, NDUFS8, NECAB3, NECTIN4, NEK6, NEO1, NEURL1B, NFAM1, NFATC1, NFATC2, NFIC, NFIX, NGRN, NHSL2, NIBAN2, NINJ2, NKIRAS2, NKRF, NLRC5, NLRP2, NLRP3, NLRP7, NMRAL1, NMT2, NNAT, NOL4L, NOP14, NOTCH1, NOX5, NOXO1, NPAS3, NPIPB11, NPLOC4, NPM2, NQO2, NR1D1, NR1H2, NR4A3, NRIP1, NRK, NSMCE1, NSMF, NSUN7, NTNG2, NUDT10, NUDT12, NUDT2, NUP153, NUP214, NUP62, NUP62CL, OAS1, OGT, OOEP, OSBPL5, OSGEP, OTUB1, OTUD5, OTULINL, P2RX1, P2RX7, P2RY2, P2RY8, PABPC1L2B, PACSIN2, PAG1, PALD1, PALLD, PALM, PALM2AKAP2, PARP10, PARP11, PARVB, PAX8, PBX3, PBX4, PCBP3, PCCA, PCDH19, PCDH8, PCED1B, PCNX2, PCSK1N, PCYT1A, PDAP1, PDCD6, PDE1B, PDE1C, PDE4B, PDE9A, PDGFRB, PDK3, PDLIM2, PDLIM5, PDP1, PDPR, PDXK, PECAM1, PEG10, PEG3, PENK, PEPD, PEX13, PEX26, PFAS, PFKFB3, PFKFB4, PFKP, PGD, PGM5, PGPEP1, PHACTR2, PHLDA1, PIEZO1, PIK3AP1, PIK3CD, PIK3IP1, PIK3R2, PIK3R4, PIK3R5, PIK3R6, PILRA, PIM2, PIP5K1B, PIP5KL1, PITPNC1, PITPNM2, PIWIL4, PKD1, PKD1L1, PKDREJ, PKM, PLAGL1, PLCB2, PLCD3, PLCH2, PLCL2, PLCXD1, PLD3, PLD6, PLEC, PLEKHB2, PLEKHM2, PLK5, PLP2, PLPP7, PLXNB2, PLXNC1, PLXND1, PNKD, PNOC, PNPLA1, PNPLA6, POFUT1, POGK, POLD1, POM121C, POMC, POR, POU2F2, POU3F3, POU5F1, PPARD, PPARGC1B, PPCDC, PPEF1, PPFIA1, PPFIBP1, PPM1F, PPM1H, PPP1CA, PPP2R5C, PPP6R2, PPT1, PRAM1, PRDM10, PRDM15, PRDM8, PREX1, PRICKLE3, PRKACA, PRKAG2, PRKAR1B, PRKCA, PRKCB, PRKCE, PRKCH, PRKCZ, PRKN, PRKRIP1, PRKX, PRPF6, PRR14, PRR33, PRRT3, PRRX2, PRSS21, PRTFDC1, PRTN3, PSAP, PSAT1, PSD4, PSMA6, PSMB9, PSTPIP1, PSTPIP2, PTAFR, PTCH1, PTGES3, PTGFRN, PTGR3, PTH1R, PTK2B, PTPN12, PTPN6, PTPRCAP, PTPRD, PTPRE, PTPRJ, PTPRN2, PURA, PWWP2B, QRFP, RAB11FIP1, RAB1A, RAB35, RAB37, RAB7A, RABGGTB, RABL6, RAC1, RAC2, RAD51AP1, RAD51B, RAD9A, RADIL, RAI1, RALGDS, RAPGEF1, RARA, RARG, RASA3, RASAL1, RASGRF1, RB1, RBKS, RBM23, RBM46, RBM47, RCC2, RCCD1, RCSD1, RD3, RERE, RFX1, RFX2, RFX8, RGL1, RGPD2, RGPD8, RGS3, RHBDF2, RHOA, RHOD, RHOT1, RIN2, RIN3, RMDN3, RMI2, RNF128, RNF135, RNF19A, RNF19B, RNF213, RNF34, RNH1, RORA, RPH3AL, RPL13, RPL23A, RPL26L1, RPRD2, RPS6KA1, RPS6KA2, RPS6KA3, RPS9, RRBP1, RREB1, RRP1, RRP12, RTEL1, RUNX1, RUSC1, RUVBL1, RXRA, RYR1, SACK1G, SAFB, SAMTOR, SART3, SAT1, SBNO2, SCARB1, SCARF1, SCRN1, SDC4, SDCBP2, SDCCAG8, SDF4, SEC23B, SEC31B, SECTM1, SEL1L3, SEMA4B, SEMA6B, SEPTIN11, SEPTIN9, SERF2, SERINC5, SERPINB6, SERPINF1, SERTAD2, SETD2, SETDB1, SF3B3, SFI1, SFMBT2, SFXN5, SGCE, SGK1, SGK3, SGMS1, SH2D1A, SH2D3C, SH3BP2, SH3BP4, SH3KBP1, SH3PXD2A, SH3RF2, SH3TC1, SHANK1, SHANK2, SHB, SHC2, SHKBP1, SIL1, SIPA1, SIPA1L1, SIRT7, SKI, SLA, SLC11A2, SLC12A3, SLC12A7, SLC12A8, SLC12A9, SLC16A10, SLC16A2, SLC16A3, SLC17A3, SLC22A15, SLC22A23, SLC23A2, SLC24A4, SLC25A25, SLC25A30, SLC25A51, SLC26A1, SLC29A3, SLC2A4RG, SLC35D4, SLC35E2B, SLC38A10, SLC39A1, SLC39A4, SLC43A1, SLC43A2, SLC45A4, SLC47A1, SLC49A3, SLC4A7, SLC5A10, SLC6A6, SLC8B1, SLC9A3, SLC9A8, SLC9A9, SLFN12L, SLFN13, SLITRK4, SLX4, SMAD3, SMAD7, SMAP2, SMG1, SMG6, SMG7, SMG9, SMIM38, SMPDL3B, SMURF1, SNRPA, SNRPN, SNUPN, SNURF, SNX30, SNX33, SNX8, SOD1, SORBS3, SOWAHD, SOX15, SPAG1, SPAG9, SPART, SPATA3, SPATC1, SPECC1, SPEN, SPI1, SPIDR, SPINT1, SPNS2, SPPL2B, SPPL3, SPRED3, SPSB1, SPTBN5, SRC, SRCAP, SRD5A1, SRGAP2B, SRP68, SRSF3, SSBP3, SSH1, SSH3, ST3GAL1, ST3GAL2, STAC3, STAG1, STAG2, STARD10, STAT1, STIM1, STK11, STK17A, STK17B, STK26, STK4, STK40, STPG4, STRA6, STRN4, STT3A, STT3B, STX2, STYK1, SUFU, SULF2, SUSD1, SUSD3, SUSD6, SV2C, SVOPL, SWT1, SYCE2, SYN2, SYNCRIP, SYNGAP1, SYNGR2, SYNJ2, SYNRG, SYP, SYS1, SYTL1, SYTL3, TAB2, TAF4, TAMALIN, TANC1, TAP1, TAPT1, TASOR2, TBC1D1, TBC1D10C, TBC1D14, TBC1D16, TBC1D22A, TBC1D25, TBC1D31, TBC1D8, TBCD, TBCE, TBL3, TBX21, TBXAS1, TCF12, TCF3, TECR, TENM4, TET3, TFCP2L1, TFRC, TG, TGFB1I1, TGFBI, TGFBR3, TGIF1, THEMIS2, THOP1, TIAM1, TICAM2, TIFA, TIMP2, TIRAP, TKFC, TKT, TLK2, TLR5, TM4SF20, TMBIM1, TMC6, TMC8, TMED7-TICAM2, TMEM121B, TMEM131L, TMEM165, TMEM184B, TMEM185A, TMEM187, TMEM204, TMEM242, TMEM266, TMEM268, TMEM33, TMEM47, TMIGD3, TMSB15B, TNFAIP2, TNFRSF10B, TNFRSF1B, TNFRSF25, TNFRSF9, TNFSF13B, TNIP3, TNK2, TNNT3, TNS1, TNS3, TOM1, TOP1MT, TOR4A, TP53I11, TP53TG5, TP73, TPCN1, TPCN2, TPD52, TPD52L2, TPRA1, TPST2, TPTEP2-CSNK1E, TRABD2A, TRAF2, TRAF3IP2, TRAK1, TRAP1, TRAPPC12, TRAPPC2, TRAPPC9, TRERF1, TRIM14, TRIM36, TRIM39, TRIM39-RPP21, TRIM47, TRIM6, TRIM6-TRIM34, TRIM69, TRIM72, TRIO, TRIP10, TRIP12, TRIP6, TRMO, TRPC3, TRPM2, TRPM3, TRPM7, TRRAP, TSGA10, TSPAN14, TSPAN16, TSPAN33, TSPO, TSPOAP1, TSSK6, TTC7A, TTLL11, TTLL13, TTLL4, TTLL8, TTYH2, TTYH3, TUBA1C, TUBA8, TUBGCP2, TWF2, TYK2, TYROBP, TYW1B, UBA2, UBALD2, UBAP1, UBASH3A, UBASH3B, UBE2K, UBE2L6, UBP1, UBR4, UCN2, UHRF1, UNC79, UPF3A, UPP1, USP10, USP3, USP35, USP8, UTP6, UXT, VAMP5, VAV1, VAV2, VOPP1, VPS13D, VPS53, VRK2, VSIG2, VWA1, VWA8, WASF2, WDFY1, WDFY4, WDR27, WDR33, WDR45, WDR45B, WDR7, WDR81, WIPF1, WIPF2, WIPI2, WNK1, WNT10A, WNT3, WWC3, XG, XKR6, XYLT1, YEATS2, YJEFN3, ZACN, ZAR1L, ZBED3, ZBTB1, ZBTB25, ZBTB33, ZBTB38, ZBTB4, ZBTB7A, ZC2HC1C, ZC3H10, ZC3H12D, ZC4H2, ZCCHC14, ZDHHC14, ZDHHC19, ZDHHC2, ZDHHC7, ZDHHC9, ZEB2, ZFP36L1, ZFPM1, ZFYVE28, ZIC3, ZIM2, ZKSCAN3, ZMAT1, ZMIZ1, ZMYM3, ZMYND15, ZMYND8, ZNF215, ZNF217, ZNF324, ZNF331, ZNF354A, ZNF385A, ZNF41, ZNF428, ZNF449, ZNF516, ZNF577, ZNF578, ZNF627, ZNF689, ZNF710, ZNF75D, ZNF778, ZNF787, ZNF888, ZNFX1, ZNRF3, ZPBP2, ZSCAN12, ZSCAN31, ZSCAN5A, ZSWIM5, ZSWIM9, ZZEF1
